Gene lists read by software from the paper's tables and supplementary files (Rummagene). Names were converted to human gene symbols, whatever the organism studied; row order is not kept.

Genes (2183): AAGAB, AARS1, ABCD1, ABCE1, ABCG5, ABHD13, ABHD18, ABHD3, ABHD8, ABI3, ACAA2, ACACA, ACAD8, ACADM, ACAT1, ACBD4, ACBD5, ACE2, ACER1, ACLY, ACOT13, ACOT8, ACOX1, ACSS3, ACTA2, ACTN3, ACTR1B, ACTR3, ACTR6, ACVR1, ACY1, ACYP2, ADAM29, ADAMTS16, ADAMTS7, ADAP2, ADAT2, ADCK2, ADGB, ADGRV1, ADH5, ADI1, ADK, ADM, ADNP, AFF4, AFG2A, AFG2B, AFTPH, AGK, AGO2, AHI1, AHR, AIMP2, AIRIM, AJUBA, AK2, AK8, AKAP1, AKAP3, AKR1D1, ALDH16A1, ALDOA, ALG1, ALG2, ALKBH4, ALOX12, ALPK1, ALYREF, AMER3, AMMECR1L, ANAPC2, ANGEL1, ANK3, ANKH, ANKHD1, ANKMY2, ANKRA2, ANKRD10, ANKRD11, ANKRD13A, ANKRD16, ANKRD17, ANKRD42, ANKRD49, ANKRD62, ANKZF1, ANO8, AP2B1, AP3D1, AP3M2, AP4B1, APAF1, APBA3, APEX1, APIP, APOBR, APOM, APOO, APPL2, ARAP2, AREL1, ARFGAP1, ARHGAP1, ARHGAP5, ARHGEF18, ARHGEF3, ARHGEF35, ARHGEF37, ARHGEF38, ARHGEF4, ARHGEF40, ARID4B, ARIH2, ARL16, ARL5B, ARMC10, ARMC6, ARMH1, ARMH4, ARNT2, ARPC5, ARRDC5, ASB7, ASCC3, ASCL1, ASPH, ASPHD1, ATAD2, ATF2, ATF6, ATG12, ATG2A, ATG3, ATG4A, ATG4B, ATMIN, ATP2B1, ATP5MK, ATP5PB, ATP5PO, ATP6AP1, ATP6V1A, ATP6V1E1, ATP6V1E2, ATP7B, ATP8A1, ATPAF1, ATPSCKMT, ATRAID, ATRIP, ATXN1, ATXN7L1, AVPR1A, B2M, B3GALNT1, B3GALT6, B4GALT1, B4GALT6, B4GAT1, B9D1, BAG1, BAG4, BAG5, BAP1, BARX1, BBIP1, BBOF1, BBS4, BCAN, BCAT1, BCS1L, BEND6, BEND7, BET1L, BGN, BHLHE40, BICRA, BLOC1S3, BLZF1, BMP7, BNIP3L, BOD1L2, BOK, BOLA1, BOLA2, BOLA2B, BORA, BORCS8, BORCS8-MEF2B, BPI, BRAP, BRCA2, BRD10, BRD2, BRD8, BRI3, BRINP3, BROX, BRPF3, BSN, BST2, BTF3, BTF3L4, BTG2, BTG4, BTK, BUD13, BUD23, BYSL, C10orf71, C10orf88, C11orf71, C11orf98, C14orf119, C14orf39, C15orf61, C16orf90, C17orf100, C17orf75, C19orf38, C19orf44, C19orf47, C19orf53, C19orf73, C22orf39, C2CD3, C2orf69, C2orf76, C3orf80, C4orf33, C4orf46, C6orf58, C8B, C8G, C8orf34, C8orf44-SGK3, C9orf40, C9orf85, CA13, CAB39L, CACNA2D4, CACNG2, CAGE1, CALM3, CAMKMT, CAMTA1, CAMTA2, CAPG, CAPN10, CAPN15, CAPS2, CASP2, CASP3, CASP9, CATSPERD, CBR4, CBX5, CBY1, CC2D1A, CCBE1, CCDC102B, CCDC110, CCDC127, CCDC146, CCDC154, CCDC157, CCDC18, CCDC22, CCDC25, CCDC3, CCDC38, CCDC40, CCDC51, CCDC78, CCDC82, CCDC83, CCDC85C, CCDC86, CCDC88C, CCDC92, CCDC93, CCNC, CCNE2, CCNG1, CCNO, CCNQ, CCRL2, CCS, CCT4, CCT6A, CD109, CD151, CD164, CD247, CD2AP, CD2BP2, CD52, CD63, CD72, CDC123, CDC20, CDC26, CDC37L1, CDC42SE1, CDC50A, CDCA2, CDK11A, CDK6, CDKN2A, CDR2, CDRT15L2, CDS2, CEBPA, CEBPZOS, CELSR3, CENATAC, CENPB, CENPK, CENPL, CENPQ, CENPS-CORT, CEP104, CEP170, CEP192, CEP250, CEP290, CEP295NL, CEP350, CEP43, CEP57L1, CEP63, CEP89, CERT1, CES2, CETN2, CFAP20, CFAP210, CFAP410, CFAP52, CFAP58, CFAP90, CFAP99, CGGBP1, CHCHD3, CHCHD4, CHD1, CHD3, CHIC1, CHKA, CHKB, CHL1, CHMP4B, CHMP4C, CHP1, CHPF, CHPT1, CHTF18, CHTOP, CIAO2A, CIAPIN1, CIB2, CIMIP5, CIRSR, CKAP2, CKLF, CKLF-CMTM1, CKS1B, CLCF1, CLCN2, CLCN3, CLCN6, CLDN1, CLDND1, CLEC18B, CLEC18C, CLEC9A, CLHC1, CLIC1, CLK2, CLNK, CLP1, CLTC, CMC4, CMTM1, CMTM8, CNIH2, CNN3, CNOT12, CNOT7, CNOT9, CNPY4, CNTNAP5, COA3, COA6, COL25A1, COL4A4, COL4A6, COL6A2, COMMD10, COMMD6, COPA, COPE, COPS2, COQ5, COQ7, COX6A2, CPEB2, CPEB3, CPS1, CPSF1, CPSF2, CRAMP1, CREB3L4, CRELD2, CRLS1, CRX, CRYZ, CSAD, CSAG1, CSAG2, CSF3, CSGALNACT2, CSKMT, CSNK2A2, CSNK2B, CSTF1, CSTF3, CT45A10, CT47A11, CT47A3, CT47A5, CT47A6, CT47A7, CT47B1, CTC1, CTDSPL, CTDSPL2, CTNS, CTTN, CTXN1, CUL4A, CWC15, CWC25, CXCL16, CXorf49, CYB561A3, CYB5D2, CYGB, CYLD, CYP26C1, CYP4F8, CYP4V2, CYTH2, CZIB, DAP, DBF4, DBP, DCAF10, DCAF13, DCAF8, DCDC1, DCDC2C, DCPS, DCST1, DCTN6, DCUN1D3, DDIT3, DDN, DDX24, DDX39B, DDX52, DDX6, DEDD2, DENND2B, DENND6A, DEPDC1, DEPTOR, DESI1, DGCR6L, DGKQ, DGLUCY, DHCR24, DHCR7, DHFR, DHRS12, DHX29, DHX32, DHX33, DHX57, DICER1, DIDO1, DIO3, DIS3, DKK1, DKKL1, DLG2, DLG5, DLGAP2, DLX2, DMAC2L, DMGDH, DMTF1, DNAAF1, DNAAF19, DNAAF3, DNAAF6, DNAAF8, DNAI7, DNAJA1, DNAJA2, DNAJA3, DNAJA4, DNAJB9, DNAJC2, DNAJC3, DNASE1, DNASE2, DNASE2B, DNTTIP1, DOCK4, DOCK8, DOLK, DORIP1, DPH3, DPH5, DPM1, DPY19L3, DPYSL2, DR1, DRAM2, DRAP1, DRC2, DRC4, DRC9, DROSHA, DSCAML1, DSG2, DSTN, DTX3L, DUOXA1, DUOXA2, DUSP15, DYNLT2, DYRK1A, DYRK3, DZANK1, DZIP3, E2F5, EAF2, EBNA1BP2, ECE2, ECHDC2, ECI2, EDEM1, EDNRB, EEFSEC, EFCAB11, EFCAB13, EFCAB6, EFHB, EFHD2, EFTUD2, EHD3, EHD4, EHHADH, EHMT1, EHMT2, EIF1AD, EIF1B, EIF2AK3, EIF2B4, EIF2S1, EIF3B, EIF3I, EIF3J, EIF3L, EIF4A3, EIF4E2, EIF4E3, EIF4G2, ELAPOR1, ELAVL1, ELF1, ELL2, ELOB, ELOF1, ELOVL2, ELP1, EMC1, EMC10, EMC6, EMC7, EMC8, EME1, EME2, EMP3, ENKD1, ENO1, ENO3, ENOX1, ENTR1, EOGT, EOLA2, EPCAM, EPHA2, EPHA5, EPHB4, EPM2A, EPS8, EPS8L1, ERICH4, ERP44, ESF1, ESPN, EXO5, EXOC5, EXOC8, EXOSC1, EXOSC10, EXOSC5, EXOSC7, EXTL2, F2R, FADS2, FAF1, FAHD2B, FAM111A, FAM114A2, FAM149B1, FAM151B, FAM161B, FAM162A, FAM193B, FAM216A, FAM222B, FAM227B, FAM228A, FAM228B, FAM24B, FAM47E, FAM76B, FAM81A, FAM86B1, FAM90A1, FAM90A26, FANCB, FANCD2, FAR2, FARS2, FAU, FBXL20, FBXL3, FBXL8, FBXO11, FBXO34, FBXO39, FBXO42, FBXO48, FBXO8, FER1L5, FGFR1OP2, FHIP1A, FHIP1B, FIG4, FIMP1, FKBP14, FKBP3, FKBP4, FKRP, FLI1, FLOT1, FLOT2, FLRT2, FMNL1, FMO5, FMR1, FN3KRP, FNDC11, FNDC8, FOXG1, FOXL2, FOXP1, FOXRED1, FRG1, FRY, FSAF1, FSCB, FSIP1, FUBP1, FUNDC2, FUT1, FUZ, FXR2, FXYD1, FZD10, G3BP1, G3BP2, GABARAP, GABRA4, GALK2, GALNT11, GALNT3, GALT, GANC, GAR1, GART, GAS6, GATA6, GATC, GDAP2, GDF9, GDPGP1, GFI1B, GFM2, GGA3, GGCX, GGT7, GID4, GIMAP7, GINS3, GJC3, GLB1L, GLDC, GLMN, GLP2R, GLT8D2, GLTP, GLUD1, GLYCTK, GLYR1, GML, GMPPA, GMPR2, GNB1, GNG5, GNPTG, GOLGA7B, GOLGA8M, GOLPH3, GOLT1B, GON4L, GON7, GORAB, GORASP1, GOSR2, GOT1, GOT2, GPALPP1, GPATCH11, GPATCH2, GPATCH3, GPBP1L1, GPC6, GPLD1, GPN1, GPR108, GPR152, GPR176, GPR75-ASB3, GRB2, GREB1L, GSAP, GSK3A, GSKIP, GSTA4, GSTO2, GSTT2, GTF2A1, GTF2H3, GTF2H5, GTF3C2, GTF3C4, GTPBP4, GTSE1, GUCD1, GYS1, H1-10, H1-7, H2AC11, H2AC12, H2AC13, H2AC17, H2AC19, H2AC25, H2AZ1, H2BC1, H2BC14, H2BC21, H2BC3, H3C12, HACE1, HACL1, HAGH, HARBI1, HARS2, HAUS1, HAUS5, HAUS8, HCFC1R1, HCST, HDAC11, HDAC3, HDGFL2, HEATR3, HEATR9, HECTD3, HERPUD2, HES4, HEXD, HEXIM1, HEXIM2, HEY1, HHATL, HIBCH, HIF1A, HIF1AN, HIGD1A, HIGD2A, HINT1, HIPK2, HLA-C, HLTF, HMBOX1, HMG20A, HMGB1, HMGN5, HNF4A, HNRNPA2B1, HNRNPA3, HNRNPDL, HNRNPH2, HNRNPK, HOMER2, HOMEZ, HOOK3, HOXA4, HOXD1, HPS5, HRAS, HS2ST1, HSCB, HSD17B6, HSF1, HSP90AA1, HSP90B1, HSPA14, HSPA1L, HSPA2, HSPA5, HSPB6, HSPB7, HTRA2, HTT, HYCC2, HYI, ICAM5, ICE2, IDH3B, IER2, IFIH1, IFIT5, IFITM3, IFT122, IFT20, IFT46, IFT74, IFT88, IGF2BP1, IGFBP7, IKZF2, IKZF5, IL17RB, IL23A, IL27RA, IL4I1, IL4R, IL5RA, IL6ST, ILDR2, ILK, ILRUN, IMMP1L, IMMT, IMP3, IMPDH2, INCA1, ING1, ING2, INKA2, INPP5K, INSYN1, INTS11, INTS14, INTS6L, INTS7, IPO11, IQANK1, IRAK4, IRF2BPL, IRF3, IRS1, IRS2, IRX4, ISCA2, ISG20L2, ISL1, ITFG2, ITGA1, ITGA2, ITGA3, ITGA7, ITGB1BP1, ITGB3BP, ITK, ITPR1, ITPRID2, IVNS1ABP, JAKMIP1, JAZF1, JKAMP, JMJD1C, JPH1, JPH3, JSRP1, JTB, KANSL1L, KARS1, KAT2A, KAT7, KATNIP, KBTBD13, KCNA6, KCNG3, KCNIP4, KCNJ3, KCNK18, KCNMB1, KCTD10, KCTD21, KCTD6, KDM5A, KDM7A, KHDRBS3, KIAA0319L, KIAA0586, KIAA0825, KIAA1143, KIAA1328, KIF18B, KIF21B, KIF9, KIFC2, KIN, KIRREL3, KLF2, KLHDC3, KLHL10, KLHL2, KLHL21, KLHL22, KLLN, KLRG1, KMT2C, KNTC1, KPNA4, KPTN, KRIT1, KRT222, KRT32, KRTCAP2, LACC1, LAMP5, LAPTM4A, LARP6, LARP7, LCA5L, LCMT1, LCP1, LENG8, LGI3, LGI4, LHX5, LIG1, LIG3, LILRB2, LIMD2, LIN52, LIN7C, LIPT2, LMNA, LMNB1, LMNTD2, LMTK1, LNP1, LNX2, LPGAT1, LPXN, LRATD2, LRIF1, LRIG2, LRP11, LRP2BP, LRP8, LRR1, LRRC1, LRRC27, LRRC3, LRRC36, LRRC41, LRRC42, LRRC57, LRRC58, LRRC74B, LRRC8A, LRRC8C, LRRC8D, LRRIQ1, LRRIQ3, LRSAM1, LSM3, LSM5, LTB4R, LY6E, LYAR, LYPD4, LYRM1, LYSET, LYSMD2, LZIC, MACC1, MACROH2A1, MAD2L1BP, MAD2L2, MAGEA10, MAGEA2, MAGEA8, MAGOH, MALT1, MAN1B1, MAN2C1, MAP2K1, MAP2K4, MAP2K5, MAP3K12, MAP3K2, MAP3K9, MAP4K1, MAP4K3, MAP7D1, MAPDA, MAPK10, MAPKAPK3, MAPKAPK5, MASTL, MATCAP2, MATR3, MBD3L1, MBD5, MBLAC1, MBTD1, MC5R, MCM2, MCM7, MCRIP2, MCRS1, MDH1B, MDH2, MED17, MED19, MED22, MED23, MED28, MED6, MEPCE, METAP1D, METTL15, METTL23, METTL25, METTL8, MFSD1, MGAT4D, MIB2, MICALL2, MICOS10, MICOS10-NBL1, MICOS13, MIER1, MIMS1, MINDY1, MINDY2, MIOS, MIS12, MKLN1, MLH1, MMACHC, MMP11, MMS19, MNX1, MOAP1, MOB3A, MORC3, MORN1, MORN5, MOSMO, MPHOSPH10, MPHOSPH6, MPND, MPPE1, MPZL2, MRM2, MROH6, MRPL10, MRPL12, MRPL13, MRPL14, MRPL18, MRPL21, MRPL30, MRPL32, MRPL46, MRPL47, MRPL50, MRPL52, MRPL57, MRPS18C, MRPS35, MRPS9, MRRF, MT-CO1, MT-CYB, MTA1, MTERF3, MTHFSD, MTUS1, MTX1, MTX3, MUTYH, MVK, MYG1, MYL11, MYL5, MYL6, MYLK3, MYO1B, MZF1, N4BP2, NAA50, NAA60, NAB2, NABP2, NAGK, NAGS, NAP1L3, NAPRT, NAT9, NBR1, NCAPD2, NCAPG, NCAPH2, NCBP1, NCBP2, NCBP2L, NCK1, NCKAP5L, NCMAP, NCOR1, NDC80, NDE1, NDOR1, NDRG3, NDUFA13, NDUFA2, NDUFA7, NDUFAF2, NDUFAF3, NDUFAF7, NDUFB9, NDUFS1, NDUFS3, NDUFS6, NDUFS8, NDUFV1, NDUFV3, NEBL, NECAB1, NECAB3, NEFL, NEFM, NEIL1, NEK11, NEK2, NELFA, NELFE, NEMP2, NEUROG2, NFE2, NFE2L2, NFKB1, NFKBIL1, NFS1, NFXL1, NGEF, NHERF1, NHLRC2, NIFK, NIP7, NKTR, NLRP11, NLRP14, NMNAT1, NMRK1, NNT, NOC4L, NOL10, NOL8, NOP14, NOP9, NOS1, NOSTRIN, NOXA1, NOXO1, NPAT, NPM1, NPRL2, NPY5R, NQO1, NR1H3, NR2C2, NRF1, NRG4, NRL, NRXN1, NSD3, NSMCE2, NSUN2, NSUN3, NT5C, NT5DC3, NUDCD1, NUDCD2, NUDT16, NUDT2, NUDT22, NUMA1, NUP133, NUP88, NUP98, NUSAP1, NUTM1, NXT1, OAZ3, ODAD3, OGFOD1, OGFR, OOEP, OPA1, OR10A5, OR10V1, OR11A1, OR1R1, OR9G4, ORC1, ORC2, ORC6, OSCAR, OSGEPL1, OSTM1, OTOP3, OTUD6B, OTULIN, OXA1L, OXLD1, P3H1, P3H4, P4HA2, P4HTM, PAAF1, PABIR3, PACRG, PACS1, PAF1, PAFAH1B2, PAK1IP1, PALB2, PAN3, PANK2, PAPOLA, PAQR5, PARD6A, PARN, PARPBP, PASK, PATJ, PATZ1, PAWR, PAX3, PAXIP1, PBX3, PCDH10, PCDHA11, PCDHA13, PCDHB15, PCED1B, PCMT1, PCNT, PCNX3, PCNX4, PCSK4, PDAP1, PDCD10, PDCD6, PDCD6IP, PDE10A, PDE7A, PDLIM5, PDXP, PDZD11, PDZRN3, PEF1, PELI3, PELO, PELP1, PEX1, PEX11A, PEX11B, PEX14, PEX5, PFDN2, PFDN6, PFN2, PGAM1, PGLS, PGM2L1, PGM3, PHB2, PHETA1, PHF5A, PHTF2, PI4K2B, PIERCE2, PIGB, PIGBOS1, PIGF, PIGG, PIGO, PIH1D2, PIK3C2A, PIK3IP1, PIKFYVE, PIN1, PINX1, PITHD1, PITPNB, PIWIL2, PKIB, PKP4, PLA2G2C, PLAAT3, PLAG1, PLCZ1, PLD2, PLEKHH1, PLET1, PLOD3, PLPPR5, PMCH, PMEL, PMS1, PNKD, PNO1, PNPLA7, PNPO, PNRC1, PODNL1, POFUT1, POFUT2, POGLUT2, POLDIP3, POLE3, POLR1C, POLR3C, POLR3D, POLR3GL, POLR3K, POMT2, POT1, POTEF, POU2F1, POU3F1, POU3F4, PP2D1, PPAT, PPCS, PPIE, PPIL3, PPIP5K2, PPM1H, PPM1J, PPM1K, PPP1R10, PPP1R12A, PPP1R13L, PPP1R14B, PPP1R2, PPP1R21, PPP1R35, PPP2R3B, PPP2R3C, PPP2R5E, PPP3CB, PPT2, PRAC1, PRADC1, PRDM10, PRDX5, PRH1, PRICKLE2, PRKAA2, PRKACB, PRKAG2, PRKAR1B, PRKAR2A, PRKCQ, PRKDC, PRKRA, PRORP, PROSER1, PRPF19, PRPF31, PRPF39, PRPF40A, PRPF8, PRR23A, PRR3, PRR4, PRRT1, PRSS22, PSENEN, PSMA1, PSMA2, PSMA7, PSMB1, PSMB9, PSMD14, PSME2, PSME3IP1, PTCD2, PTCD3, PTH2, PTK2B, PTP4A3, PTPA, PTPMT1, PTPN11, PTPN23, PTRH2, PTRHD1, PTTG1, PURB, PURG, PUS3, PXDC1, PXMP2, PXT1, R3HDM1, RAB11B, RAB1B, RAB22A, RAB24, RAB34, RAB35, RAB36, RAB3A, RAB3IP, RAB43, RABGAP1L, RABL3, RAD17, RAD21, RAD50, RAD51, RAD51AP1, RAD51C, RAD51D, RAD52, RAD9B, RAG1, RANBP3, RAP1GDS1, RARRES2, RARS2, RASGRF2, RASSF1, RASSF10, RASSF4, RASSF8, RBBP4, RBBP8NL, RBL1, RBM10, RBM23, RBM26, RBM28, RBM8A, RBMY1B, RBMY1F, RBMY1J, RBP5, RC3H1, RCCD1, RD3, RECQL4, RECQL5, RELCH, RETSAT, REV3L, RFC4, RFWD3, RFX3, RFX5, RFX7, RGP1, RGS19, RHBDD3, RHBDF1, RHCE, RHNO1, RHOF, RIBC1, RIC8B, RIDA, RIMS2, RIPK2, RIPOR2, RITA1, RMND1, RMP64, RNASEK, RNF103-CHMP3, RNF111, RNF113A, RNF121, RNF123, RNF139, RNF141, RNF145, RNF166, RNF167, RNF186, RNF187, RNF20, RNF207, RNF212, RNF214, RNF25, RNF34, RNF40, RNF5, RNF6, RNFT1, RNGTT, RNPC3, ROPN1L, RPGRIP1L, RPL21, RPL28, RPL31, RPL34, RPL35, RPL36AL, RPL37A, RPL9, RPLP2, RPRML, RPS16, RPS17, RPS2, RPS25, RPS8, RPS9, RPUSD4, RRM2B, RRN3, RRP1B, RRP9, RSAD2, RSBN1, RSBN1L, RSF1, RSL1D1, RSPH1, RTN4IP1, RUMY2, RUNDC1, RWDD3, S100P, SAAL1, SACM1L, SAE1, SAMD12, SAMD3, SAMD4B, SAP30, SAR1B, SARAF, SARNP, SARS2, SASS6, SAT1, SAXO1, SAXO2, SBK1, SCAMP5, SCMH1, SCO1, SCYL2, SDHA, SDHAF2, SDHD, SEBOX, SEC23IP, SEC62, SEC63, SEMA3B, SEMA6A, SERF2, SERP1, SERTAD1, SETBP1, SETD3, SETD5, SF3B3, SFMBT1, SFXN2, SFXN3, SGCE, SGF29, SGMS1, SGTB, SH2D7, SH3RF3, SHOX2, SHPK, SHROOM2, SIK3, SIRT2, SIRT3, SIRT6, SKA2, SKIC3, SKIC8, SKP2, SLBP, SLC12A2, SLC16A1, SLC17A6, SLC18A2, SLC22A5, SLC25A10, SLC25A22, SLC25A25, SLC25A27, SLC25A28, SLC25A30, SLC25A34, SLC25A5, SLC26A5, SLC27A2, SLC2A1, SLC30A3, SLC31A1, SLC35A3, SLC35E1, SLC35F2, SLC35H1, SLC37A3, SLC38A6, SLC39A2, SLC39A6, SLC39A7, SLC39A9, SLC3A2, SLC49A4, SLC4A10, SLC4A11, SLC4A3, SLC52A2, SLC66A1, SLC67A2, SLC6A8, SLC75A1, SLC7A6OS, SLC8B1, SLC9A3, SLC9D1, SLFN5, SLIRP, SMARCE1, SMC1B, SMC4, SMCR8, SMIM14, SMIM19, SMIM22, SMIM29, SMIM43, SMIM7, SMPD2, SMPD4, SMYD4, SNAP23, SNAP29, SNCB, SNRPA, SNRPB2, SNRPD2, SNRPF, SNW1, SNX13, SNX15, SNX21, SNX30, SNX5, SNX7, SOCS3, SOD1, SORBS3, SOX18, SOX21, SOX30, SOX8, SP2, SP5, SPAG16, SPATA33, SPATC1, SPATC1L, SPCS3, SPECC1, SPECC1L, SPEN, SPHK2, SPIN2B, SPINT1, SPIRE1, SPPL2B, SPRED3, SPRING1, SPRYD4, SPTBN4, SQSTM1, SRCAP, SREK1IP1, SRGAP2B, SRP68, SRR, SRRD, SRRM5, SRSF11, SRSF7, SRSF9, SSBP1, SSMEM1, SSTR5, SSX7, ST20-MTHFS, ST3GAL4, ST3GAL5, ST3GAL6, STAG3, STARD5, STARD6, STARD7, STIM1, STK24, STK3, STK32A, STK4, STOML1, STUB1, STX17, STX18, STXBP2, STXBP4, SUCLG2, SUDS3, SUGCT, SUGP1, SUPT16H, SUPT6H, SUPT7L, SURF2, SURF4, SVBP, SWI5, SWT1, SYCP2, SYMPK, SYNGR3, SZT2, TADA3, TAF12, TAF5L, TAF8, TAF9, TANGO2, TAOK1, TARBP2, TAS1R1, TAS2R14, TATDN3, TBC1D17, TBC1D22A, TBC1D22B, TBC1D31, TBC1D8, TBC1D9, TBCC, TBL3, TBX2, TCAIM, TCEANC2, TCF19, TCN2, TCTA, TDRD10, TDRD12, TDRD9, TECPR2, TENT5C, TEPSIN, TEX36, TEX55, TFB2M, TFIP11, TGIF2, TGM7, THAP6, THAP7, THAP8, THAP9, THOC1, THOC7, THUMPD3, TIGD2, TIMM10B, TIMM17B, TIMM21, TIMM23, TIMM8B, TINAGL1, TK1, TKTL1, TLE1, TLN1, TLX3, TM2D2, TM7SF2, TMBIM6, TMED8, TMEM107, TMEM11, TMEM116, TMEM127, TMEM129, TMEM132A, TMEM143, TMEM147, TMEM150A, TMEM175, TMEM176B, TMEM179B, TMEM18, TMEM184C, TMEM187, TMEM208, TMEM229A, TMEM232, TMEM242, TMEM25, TMEM254, TMEM256, TMEM258, TMEM259, TMEM26, TMEM263, TMEM39A, TMEM50A, TMEM51, TMEM59L, TMEM68, TMEM70, TMEM74B, TMEM79, TMEM8B, TMSB15B, TNFRSF10A, TNIK, TNKS2, TNPO1, TNPO3, TNRC18, TNRC6B, TOM1, TOM1L2, TOMM20L, TOMM22, TOX4, TP53BP1, TP53INP1, TP73, TPCN1, TPD52L2, TPMT, TPP1, TPPP2, TPR, TPRG1, TPRG1L, TPT1, TRAF4, TRAF7, TRAM1, TRAPPC1, TRAPPC11, TRAPPC2, TRAPPC2L, TRAPPC4, TRIM28, TRIM37, TRIM43, TRIM50, TRIM52, TRIM73, TRIM8, TRIP12, TRIP13, TRIP4, TRMT1, TRMT10A, TRMT6, TRPV4, TRUB2, TSC2, TSEN34, TSEN54, TSGA10, TSLIG2, TSNARE1, TSNAXIP1, TSPAN4, TSPAN5, TSPY1, TSPY10, TSPY3, TSPYL4, TSR1, TST, TTC12, TTC13, TTC14, TTC17, TTC19, TTC23, TTC3, TTC31, TTC6, TTC9, TTC9C, TTF2, TTI1, TTYH2, TUBA1A, TUBB2B, TUBD1, TUBE1, TUBG1, TUFM, TULP3, TXNDC11, TXNDC16, TXNDC17, TXNL1, TXNL4A, TXNL4B, TXNRD2, TYW1, TYW5, U2AF1L4, U2SURP, UAP1, UBAC2, UBAP2L, UBE2B, UBE2D3, UBE2E2, UBE2H, UBE2O, UBFD1, UBL5, UBQLN4, UBTF, UBXN2A, UCHL1, UCHL5, UCK2, UFD1, UFL1, UFSP2, UGDH, UNC50, UNC5C, UNC79, UPB1, UPK2, UQCC6, UQCR10, UQCRB, UQCRFS1, URGCP, UROS, USP12, USP34, USP43, USP44, USP46, USP5, USP54, UTP23, UVRAG, VAT1, VAV3, VDAC1, VEZT, VIPAS39, VMA12, VMA22, VMAC, VMO1, VOPP1, VPS13A, VPS13C, VPS16, VPS26B, VPS39, VPS51, VPS52, VPS9D1, VRTN, VSIG10, VSTM2B, WARS1, WASF1, WASHC1, WASHC4, WASL, WBP11, WDCP, WDFY3, WDHD1, WDR11, WDR12, WDR27, WDR35, WDR37, WDR45B, WDR5, WDR53, WDR54, WDR81, WDR83, WDR87, WDR90, WDR97, WDTC1, WNT3, WRAP53, WT1, WWP1, XAB2, XKR8, XKR9, XPNPEP3, XPO5, XRCC3, XRCC4, XRN2, XRRA1, YAE1, YAF2, YBEY, YIPF2, YIPF5, YIPF7, YJU2, YTHDF3, YY1, ZBED11, ZBED3, ZBED5, ZBTB37, ZBTB4, ZBTB44, ZBTB9, ZC3H11D, ZC3H12A, ZC3H3, ZCCHC17, ZCCHC9, ZCWPW2, ZDHHC12, ZDHHC19, ZDHHC23, ZDHHC6, ZFAND2A, ZFAND3, ZFHX2, ZFP36L2, ZFPL1, ZFYVE19, ZGPAT, ZHX2, ZIK1, ZIM2, ZMYM5, ZNF10, ZNF165, ZNF181, ZNF182, ZNF2, ZNF22, ZNF222, ZNF23, ZNF236, ZNF248, ZNF280D, ZNF283, ZNF30, ZNF302, ZNF319, ZNF326, ZNF333, ZNF345, ZNF346, ZNF383, ZNF398, ZNF404, ZNF426, ZNF473, ZNF480, ZNF485, ZNF491, ZNF497, ZNF503, ZNF516, ZNF529, ZNF560, ZNF566, ZNF568, ZNF573, ZNF576, ZNF598, ZNF624, ZNF646, ZNF655, ZNF687, ZNF75A, ZNF75D, ZNF768, ZNF772, ZNF778, ZNF785, ZNF836, ZNF846, ZNF888, ZNF891, ZNFX1, ZNHIT2, ZNRF3, ZRANB2, ZSCAN32, ZSCAN5A
Column: peerj-07-7107-s005.xlsx-BG-gene_name1
Caption: 2007. Detailed information about all bidirectional and control gene pairs are listed in the **File S1**  List of bidirectional and control gene pairs  Click here for additional data file

Paper: PMC6585903 (part 1 of 3)
